Paper: PMC11506288
Source: Rummagene, which extracts columns of genes from supplementary tables. Genes are given as human symbols even where the study used another organism, and not in the table's order.

Column: biomolecules-14-01205.nxml-Table_1-Myokines
Genes (7): BDNF IL6 LIF IL15 FGF2 FGF21 IL10
